Paper: PMC8985862 (part 2 of 2)
Gene lists read by software from the paper's tables and supplementary files (Rummagene). Names were converted to human gene symbols, whatever the organism studied; row order is not kept.

Column: Table3.XLSX-DisGeNET-MUC16
Caption: Click here for additional data file
Genes (1054): CCK, SLC39A4, CYP19A1, KLK11, ERCC2, GRAP2, UGT2A1, KIF14, PLEKHM1, MAP1LC3B, HLA-C, RAD52, MMP3, CALCRL, GLI1, DSC3, COL15A1, PLAUR, TNFSF12, ROR1, MAD2L1, RHOC, SIK2, L1CAM, EPHX1, PDCD1LG2, CXCL8, BPIFC, DUSP1, SENP3, SYTL2, WWTR1, BEST1, RACGAP1, IFNG, AGR2, ATG3, FKBP4, IGFBP7, LPA, PECAM1, CX3CL1, SRGAP1, CCDC54, EFNA1, FOLR1, RUNX1, MCTS1, WWOX, MUC1, CASP4, CDH5, SLC12A9, ST7L, SYNE1, EGFL6, EGR1, ANO1, AFDN, ERBB2, SFN, SPZ1, CDKN2B, GPC5, SEPTIN6, HGFAC, KSR1, ABHD11, S100A6, SPAM1, HSPD1, TWIST1, IL18BP, BRD7, ANXA2, PYCARD, SFRP1, CD33, TNFRSF10B, ST14, XPO1, ASS1, KDR, ANGPT1, CIB1, BRCA2, MDM2, TNMD, DLEC1, HGS, HSPB2, DSC2, SULT1E1, POSTN, ALDH1A2, S100A10, CD274, PNO1, SIK3, ERBB3, TMPRSS3, CIB2, OGFR, DPH1, CYP1B1, KDM2A, HIF1A, CXCR4, CCL21, RPL10, ARHGEF10L, MTERF1, SERBP1, CLPTM1L, PON1, TMEFF1, GPX1, BTLA, GSTT1, MARCHF7, DENR, GPER1, CTAG1B, PTN, ALOX15, SYF2, HK2, PAX1, GCLC, GALT, FPR1, EGFR, DACT1, ARHGAP24, RSAD2, CEBPD, GHRH, CDKN3, SOCS3, CDKN1B, HPSE, YAP1, CIT, FPR2, ABCA12, F2RL2, USP17L2, IKBKB, AHCYL1, KIFC1, CXCL17, EGFL7, SDC1, TET2, EDNRA, SORBS1, SKAP1, SFRP5, STOML2, DIAPH3, CCNG2, HRAS, IL22, FOXO1, MARK2, CDK4, CKB, HMGA2, LAG3, ADIPOQ, WNT4, BNC2, POU5F1, CDKN2A, MT-CO1, CRP, VEGFA, AKT3, SLC22A16, CASP3, UTRN, ABO, ASPM, FUT8, DPY30, ADH4, MYD88, SLC13A2, CHKA, CLU, MYDGF, CTBP2, CDH1, MUC20, HSPA2, F3, IDS, DNAJC15, XRCC3, MGMT, CREB5, CCL5, HPGDS, NFKB1, SLC39A11, PPA1, MXI1, ANXA4, MAD2L2, SEPTIN9, MACC1, CXCL12, CCNE2, NME1, SETD1A, LGALS1, SPINK1, PARP1, ZIC2, ZWINT, TACSTD2, KLK7, TNFSF12-TNFSF13, FGFR2, ALKBH5, HELQ, ESRP1, CTSL, HSPB3, AGT, LDLR, CCL18, SMAD7, IGFBP3, TEK, MSH6, WFDC2, PRSS55, MCM2, HYAL1, HOXA7, GTF2F2, TNFRSF13B, RAD50, FOXO3, CYLD, AGTR1, TWNK, SHBG, TXN, NFKBIA, KDM6B, BCL9, MAPK14, BTN3A2, SP1, SLC67A1, FUBP1, S100A7, ABCB6, PIK3R3, PLK2, TGM7, FOLR2, SLC16A1, CLOCK, MAL, CAMK2D, AKT2, TCF4, PPP1R11, TMED2, INVS, SERPINA7, RARB, ITCH, MAD1L1, NEFH, CASP8, JPT1, SSTR4, CCN3, CSF1R, AKT1, F11R, AKR1C3, E2F1, SOD1, WNT5A, HMGB1, ALDH1A1, AMH, HGF, LHX6, NKX2-8, TGFB1, TNFRSF1B, PLCG1, IL1B, TRIM44, RRBP1, PTCH1, IGFBP2, PDCD1, NAT2, CDK6, MTOR, SST, FSCN1, CSTB, KMT5A, ACRBP, TBC1D9, NES, GALNT6, ABHD8, TGFA, VCAN, KIF15, BACH1, PRNP, INSR, OGG1, TET1, GNG12, ADM, STS, PLB1, ATAD5, SMN2, TNFRSF6B, SIRT1, NRAS, HOXB3, CTNNB1, KLRC4-KLRK1, CCN2, IL31, C4BPB, NRP1, UBE2I, PDLIM5, CMA1, CLDN4, ALCAM, FAS, CCR1, SNCA, LGR5, TCEAL7, CRK, DPYD, ETV5, PPP1R12C, UGT2A2, SRRM2, CSF3, DUSP6, TBL1XR1, HSPA1A, DHCR24, PPM1D, SERPINE1, SLC2A1, SETD7, BTG3, KPNA2, SLC22A1, CRISP2, GORASP1, MED12, NQO2, ADIPOR1, ACVR1C, KHDRBS1, FASLG, SET, COL4A2, ABI1, SERPINB2, TERT, TGFBI, ANG, CHUK, RABEP2, CARD14, RCAN1, KDM4B, MAP3K7, LNPEP, COL18A1, IDO1, RELA, HTRA1, FERMT2, RASSF7, PLXDC2, MMP7, BAX, THY1, FOXM1, MKNK1, MMP2, MAP2K1, BMI1, NEU1, CLDN7, BRMS1L, PTGS2, VIM, ABCG2, VGLL3, GABPA, RAD51, F10, CDK2, LPAR2, NFIX, FBP1, SELPLG, GINS2, RUVBL1, FAP, PPARGC1A, ERCC3, SLC52A2, PALB2, DNM1L, SHMT1, CD46, HOXA4, CLEC14A, HTATIP2, CHAF1A, CTSK, EPCAM, PLXNA1, BCL2, FGF2, GSTM1, CDCP1, SLC31A1, HACD1, PRDX2, IL2, IL36A, LGMN, APC, MARCHF8, IL6R, STUB1, COMT, ERCC4, TEX11, STIP1, ESRRA, NANOG, RAD51B, CHEK2, USHBP1, GSTK1, KCNIP3, KLK13, GNAS, TSG101, PROM1, BABAM1, FGF13, STIM1, PIK3CB, KIF7, ALOX12, TYMS, KISS1, GAPDH, BSG, CHI3L1, CCND1, NFIC, HSP90AA1, SPOP, SLC9A1, DEK, HSF1, C4BPA, BCL2L1, GDF15, LSR, SERPINB6, FSHR, HSD17B12, TGFB1I1, HBEGF, USP10, CD59, SERPINF2, NFYA, PRIMA1, FOXP3, VAT1, MYH9, SNAI1, PLXDC1, CARD11, PLA2G1B, KL, PTGS1, PTBP1, WT1, FANCA, UNC93B1, CCL22, UTS2R, RRM2, BRD2, ROS1, SYT1, SEMA4D, ADAM17, KLK15, CTAG1A, CD24, ZFP36L1, MAPK8, FOXA2, FZD4, PMS2, MT-CO2, SLCO6A1, CCT4, CFLAR, TOMM34, TRIM2, EIF5A, RAB22A, ELANE, LDLRAP1, IL1RN, EDN1, SPRY4, PIWIL1, LMLN, IL10, CTHRC1, TRIM59, CTSC, EIF3A, MUS81, PIK3CD, B2M, RGS5, RNH1, NELL2, IL17D, PTPRZ1, SERPINB3, PGF, NT5E, CCNI, SPATA2, NTRK1, ING4, NR1I2, ADRA2B, ACLY, NLK, ENG, CHMP4C, CHGB, RACK1, KLF6, DIRAS3, RASSF1, IL27, MMS19, MET, NR2F6, BMAL1, GMFG, RAD51D, NFE2L2, PIK3CA, TGM2, TLR4, NGF, ARRB1, NLRP2, HOXA10, TRIP13, SPDYA, STN1, SUZ12, PRSS1, ANKRD30A, TBX21, PIN1, PTK2, CDKN2D, MAML2, BMP2, HYOU1, CLDN3, PTPN6, MUC13, PTEN, GAB1, VDR, STAG3, IGFBP1, MXD1, KLK6, ICAM1, RECQL, LGALS7B, CYP2D6, CXCR6, MBD2, F2R, TUBA4B, ABCA2, IL33, SURF6, CPE, SLC1A5, DDX4, KIF2A, HOXD10, CSNK2A2, VEGFD, EN2, ARHGAP27, FBXW7, RIF1, EPHA2, SOX3, YWHAZ, ATM, TNF, PEA15, MCAM, ALKAL2, ICMT, VCAM1, DOK1, TBC1D16, STON2, MMP1, ROR2, BRIP1, SMO, CASP2, FBLN5, LILRB1, CCL2, BAG4, TUG1, RBMS3, PDCD4, SRY, CDK14, FOSL1, PES1, KEAP1, TPT1, SLC46A1, B4GALNT1, PDCD6, FOXP1, POTED, NR1H2, HSPG2, BABAM2, GYPC, INTS2, CRMP1, DKK4, GC, LARP1, NEDD9, RPL17-C18orf32, SPARC, ABCC4, LOC100288966, TNC, KRT17, CCN1, ACTB, CDKN1A, RUNX3, CHP2, NCOA3, UGCG, SRPK2, MTA1, KIT, MMP9, CLIC4, ZG16B, JAK2, AHSA1, HNF1B, FGF3, CCNE1, STK11, RPSA, NRP2, USP7, SMAD4, PRMT5, TIPARP, POU5F1B, SLC35A2, KRAS, CLIC1, FOSB, FEN1, CTCF, NBN, BARX2, TGFBR2, MAPK3, CTCFL, SEPTIN2, GRP, ID1, IL2RA, ACKR3, CYP1A1, PLAU, HSPA14, CLDN10, BCAT1, GRHL2, FUT1, NQO1, CAMK2N1, SNRPN, KIF20A, EPHB2, TYMP, MMP14, ESR2, ANGPT2, CYP17A1, XAF1, KLK5, PLK4, PRDX1, SPA17, ABCB1, CA9, CT45A1, RUNX2, EIF6, AIMP2, SLC7A11, TP73, MAPK1, FANCF, PAX8, CTSB, MELK, CENPA, DKK2, NEURL1, FMR1, SPP1, ESR1, LY75, BRS3, DMD, NSF, LGALS7, ITM2A, NRF1, SMN1, IL21, CD47, RGS4, PRPF31, CD44, GRB10, ADAM12, LPAR3, ITGAM, PRSS2, MRE11, RPL17, DIABLO, MARCHF1, TAS2R38, RAD51C, ERBB4, ATP1B2, IGF2, ADRA1A, PRKN, GNA12, KIF1B, MRC1, SPARCL1, BTRC, DICER1, RET, NOTCH3, USP5, FGF7, GTF2F1, MSLN, ABCB10, KLK4, CD40LG, MTG1, CXCL11, CYBB, BCL6, CARM1, BDNF, SYNPO2, CD55, MSX1, GOLPH3, BRAF, CKS2, ADGRG1, TRIM28, PRDX5, MLH1, HOXA9, AKAP3, FOXA1, IL1A, WNK1, MAP2K7, GSTM4, KRT7, CD82, SPRY2, MARCKS, SERPINC1, IGF1, KISS1R, MSH2, KDM5B, AR, THBD, TRPC6, EZR, SCO2, HLA-G, PDGFD, PNPO, RAB25, HSPA1B, VTCN1, EZH2, CD34, DAPK2, RYK, JTB, LIMA1, RNF19A, ITGB3, BRD4, CCDC6, THBS1, SMUG1, PIWIL4, BAGE, DDR1, CDK7, LHCGR, HSPB1, TRAF2, SFRP4, SRSF3, RBM3, IGF1R, HFE, RSPO1, MICA, HS3ST2, PVR, GALNT1, PPP1R2C, CXCL1, HDGF, BRCA1, ST3GAL1, KRT13, PDIA3, AKAP6, CDX2, ITGB2, PHF13, NDE1, PGR, ATG2B, LGALS3, REL, PLK1, FBXW12, IL6, NFATC1, WWC1, SMYD3, MLLT10, MAK16, TIMM8A, ACTBL2, ERCC1, PLEKHA7, AMHR2, RNASET2, STAT4, MCAT, CRY1, OPCML, SOHLH2, GRN, PTPN11, ADPRH, SMAD2, KLRK1, GPR42, ZEB2, E2F4, CSF2, ZEB1, LIN28A, SLC25A45, CCNB1, GALNT14, SOX11, FLT1, BAG3, SAMHD1, TGFBR1, PAX3, CSF1, LIMK1, TRIB2, CCND2, TOP2A, CDKN1C, FLOT1, MTDH, PRSS3, SPRY1, ANXA10, POLDIP2, GPC6, URI1, SAFB, PRR13, MECOM, XRCC2, SOD2, BCL10, ELAVL2, MT-CYB, NECTIN2, NRG3, HOXD8, SERPIND1, NFKBIB, HOXC6, MYLIP, VEGFC, CARTPT, YY1, IL37, CSNK1D, F9, SOX7, SOX2, WASF1, PTOV1, ELK1, LMX1A, ALB, GSTP1, STAT1, SLC13A5, COL11A2, PARD3, SERPINB5, ADH1A, AGER, TUBB3, MPO, ADRA1D, STAT3, ANGPTL4, FGFR3, GPX6, NF1, ARF4, PIK3CG, TP53, LEP, CAT, CTAG2, XRCC1, GCNT3, EGF, CHST3, TNFAIP8, BST1, GNGT1, RPS6KA2, BAG5, XIAP, TCF12, CD226, NOB1, IL18, PSIP1, DNER, AURKA, LIN28B, GALNT3, CALR, EBAG9, ECM1, HAVCR2, WAS, CHD5, MYC, XPC, MCPH1, DCLK1, CD68, HP, ADRM1, PSMB4, KPNB1, UBR5, ADAM23, CDK1, DKK3, CD40, PRAME, LOX, CAP1, SOX4, SEMG1, CTSD, CAPN13, TRIM27, MAPT, CDH3, MLXIP, ACE

Column: Table3.XLSX-Total-AARS2
Caption: Click here for additional data file
Genes (2303): FKBP4, TNFRSF10D, TMEM71, FAT4, KPNB1, MCAM, DAB2, MIMS2, CD40, HDAC3, RICTOR, DDX10, S100B, FERMT2, HTR4, TGFBI, GATA2, STK11, LGALS3, PTH1R, POLE2, ABHD11, POSTN, SDHC, SLC22A16, PLXDC1, CCDC54, HOXA13, POT1, ATRX, SMARCE1, JAG1, HAVCR2, PHC3, TRIM24, JUND, PIK3R1, MAPT, MIF, PYCARD, SPAAR, RBM10, CYP2R1, OVCA2, LZTS1, CT45A1, CLTC, COL11A1, SQSTM1, TRPC6, SKAP1, RRAS2, TRAF2, ACACA, PSD4, PLAG1, PRKD1, CPAP, IL7, SPARC, PRKAR1A, RPA1, IL18BP, SELPLG, BMPR2, CYSLTR1, S100A2, APC, SOCS3, EDN1, ZFHX3, AURKB, NAB2, BAG5, NCOA3, TPM3, SPRY4, CREBBP, ERCC2, PSMC5, ACTBL2, FOLR1, STAT3, SERPINB5, CHRNA5, EBF1, GATA1, ALDH5A1, NF1, GSN, ITGA2, FOXO4, CCR8, ACVR1, NCAN, STAG3, POLQ, FABP4, IL17A, CSF1, STMN1, ARRB1, SSX1, BRMS1L, ADIPOR1, PLB1, UBR5, PSMB1, TAC3, PDIA3, CTNNB1, PGR, GPER1, FOXM1, HFE, SPRY1, SSRP1, APOE, RPL17-C18orf32, CDK14, DKK1, SHH, TEX11, CBL, AGER, DDX5, MUC16, GTSE1, CSNK2A2, TWNK, TMED2, TTK, SYCE1, SMAD3, MARCKS, CLTCL1, AKT3, KLF6, ACP3, F10, SLC25A45, HOXD10, LIN28B, CDKN2B, PAX7, ATRIP, PPM1D, SLC67A1, DDX4, AXL, FANCF, IFITM1, ELAVL1, CRP, IGFBP2, TACC1, UTS2R, PSME4, SH2B3, SOHLH2, PIN1, TLR2, TUBB4A, C11orf65, AMACR, AGO1, HTR5A, PRIM2, TTC28, TFDP1, GYPC, ANXA4, AREG, UGT2A1, IL27, KMT2C, COL4A2, TBX3, CIITA, GALNT12, MCC, ERN1, EGFL7, TNRC6B, YY1, LRP2, PIWIL4, DCLK1, CYP19A1, FILIP1L, EIF2B4, LMO2, SETD2, EWSR1, NFYA, MET, RACK1, MUTYH, FOXE1, IFIH1, TGM2, POLD1, MARCHF1, THPO, PTHLH, FGF16, FBXO11, SASH1, GMNC, CD46, KAT6B, IGFBP7, PTPN3, TGFA, SERPINB3, CDCP1, SCN5A, GREM1, XPO1, SMO, INS-IGF2, CHST3, RNASEL, CBLC, C5AR1, IL7R, SELENBP1, RNF6, NUP98, YWHAE, KHDRBS1, ABCB10, GNAT1, SRY, USP18, KRT18, SLC16A1, ANXA10, TACR3, ANXA5, ALB, SERPINA7, SNRPN, SATB2, PHOX2B, HPSE, ALDH2, MEN1, NUTM1, GATA4, CCL2, CCT5, AIRE, DKC1, YWHAG, SLC1A5, NAPSA, RAF1, HOXC13, BCOR, IRS2, FADD, KLK11, FBLN1, CDC42, IGF2, CYP2D6, MCHR2, PDGFRB, EEF1A2, PAEP, AFDN, NBN, BAD, CEACAM3, CD80, ANGPTL4, MYDGF, CDC73, SYNPO2, PIWIL1, ADH1B, USP8, BLACAT1, CD59, HNF4A, MVP, FANCC, BUB1, HSD17B4, ARHGEF12, ARID4B, PEA15, PIP4K2B, FBP1, LARS2, HOXB3, TNRC6A, POU5F1, MCTS1, PTPRZ1, CCL5, MC2R, FUS, SAT1, FCRL4, DNMT3A, MARCHF7, STAG1, DNM2, ADAM17, PSMB6, MSH5, ATAD5, F2RL2, KLK5, LATS2, RAP1GDS1, DNAJC15, CHKA, MFN2, PTGS1, GNAQ, CHAF1A, NOP56, AIMP2, MPO, NAMPT, FOXO1, STAG2, GLI1, CCR6, CALR, JUN, XRCC2, S100A7, RSPO2, ARHGAP24, MYCN, TLR9, XIAP, BEST1, SRSF3, HBEGF, HSD17B12, THBS1, PPP2R5A, PPP5C, ALDOA, RAC1, DUSP1, KLK3, INHBA, DROSHA, MCM8, RPS20, SENP3, CCT4, KDM5B, EPHB2, EGR1, CRTC1, DDB1, CLPP, FIGLA, FSHB, TACSTD2, GATA3, PROKR1, TMEFF1, SPRY2, ATP1B2, TUBB8, RAD21, FAN1, IL4, USP11, FGF1, CSF3R, HMOX1, RXFP4, GLI2, DSP, PPP2CA, PSMD13, WFDC2, PRDM2, NRF1, EBAG9, CDH1, NUP214, PRSS8, CXCL17, MAML2, MT-ND1, HTATIP2, CDH2, RUVBL1, NAT2, CEACAM7, MPL, NSD3, XRCC1, OPRM1, TUBB3, CEBPA, IFI27, EXT2, GHRH, PRDM16, HTR2A, GCLC, PTK6, LPP, CXCL1, PON1, TRAF7, VHL, SULT1E1, TYR, RXRA, CDC20, BCAT1, GREB1L, GTF2F2, CDK7, KIF5B, PSCA, KRT14, HCRTR2, CEP57, HDAC1, INVS, PHC1, TSHR, CCK, HPN, LRRC56, TP73, PHLPP2, YWHAZ, CAPN13, ATP1A1, MAP2K4, CCL27, TOPBP1, GSK3A, POLD4, ZBTB16, PAWR, HTR1E, PRKCD, SLC34A2, DLEC1, TYRO3, LIF, VTN, CXADR, PKP1, RAD52, FPR1, ADPRH, CGB5, TGFBR1, TENT5C, PRDM1, VCAN, THEMIS2, CCNB1, PRDX5, APOB, RBMS3, RB1CC1, COL11A2, CX3CL1, CXCR3, PTPN13, CLIC1, HIP1, GTF2F1, HP, GNA11, XPA, U2AF1, IL31, RXFP3, ABL1, NLK, MLNR, CASP9, HELQ, SMYD3, CRBN, STAT5A, RACGAP1, UBC, CD34, PSMD10, ACTC1, TET2, HGFAC, ARHGAP26, CCNE1, STXBP4, SERBP1, SMUG1, E2F1, FHIT, USP5, BAZ1B, EPOR, POLB, CDKN3, PRMT7, FOXL2, PTPRC, ZNF217, CAP1, ITGB3, GRM3, TIMELESS, SMC1A, ASPM, SKIC2, FLCN, HK2, TCEAL7, CHEK2, SNW1, CD8A, HSPB3, WASF1, WIF1, ICAM1, ARID1A, ILK, MYB, MTCP1, SMARCA4, BARD1, FBLN5, NFE2L2, CHGB, CPE, MSI2, FUBP1, GSTM4, SKP2, VAV1, MAPKAP1, MYH9, KDM1A, MCPH1, BAGE, MLANA, MED12, SFRP5, GNRH2, FOSL1, CD274, CUL4A, RBBP7, BLM, EN2, VEGFC, ETV4, PDGFB, PRKAA2, PRSS55, KLK6, OPRK1, GRP, PGBD3, KLRC4-KLRK1, TUSC3, IL6, RAB25, KRAS, PRSS21, AOPEP, MAPK1, APOBEC3B, PRKCA, DPP4, BARX2, ADM, POLG, IRS1, CRISP2, CDK1, LRP10, PRKCB, LIMK1, GNG12, RARS1, SLC22A1, MTOR, TCF12, RASSF7, FPR3, MARCHF8, PIK3R2, AURKA, RMI1, FANCI, CHMP4C, HNF1B, SOX3, SLX4, CCND2, L1CAM, FANCA, SETD1A, FGFR4, LRP1B, PRAME, CTNND1, REL, IL6R, CD19, CD9, ID1, MAPK8, MACC1, RAD51C, B2M, CREB3L2, CDH13, BTRC, HNF1A, LCN2, OCIAD1, SULT1A1, GNB2, RAD51B, WWTR1, KISS1R, PHC2, SOS1, LMLN, MAP3K7, ADRA1A, ENG, GHSR, POLD3, EIF3A, PHF13, BAK1, EPHA2, USP7, HGS, SLC35A2, MUC5AC, TUBB, KMT2A, HSPG2, CCL28, DIAPH3, HPGDS, MAD2L1, S100A8, FOXP1, RAD50, S1PR1, MALT1, AFP, S100A10, CCN1, HLA-DQB1, FLI1, PRLHR, H3C2, ITM2A, SCN9A, ICMT, JUP, IRF4, CYP21A2, RIGI, GRAP2, CXCL8, TNFRSF8, CLDN14, TBX21, MTHFR, CDC25B, BMP7, CCN2, ERCC6, EPHA3, AGTR2, CXCR1, DHCR24, CASP8, ABCB1, SCN1A, FGF8, H3-3A, MUC1, GRHL2, PNPO, TSC1, SLC12A9, CSNK2A1, RAD51, RABL3, CDH5, HMGB1, CDKN1C, ALKAL2, RBBP8, TFE3, CDC25C, SYP, BCAR3, SETD7, TNFSF12, PRKN, TUG1, S100A6, UGT1A1, CAMK2D, PFDN5, SMN1, PIK3CB, STIL, ANG, CASP4, MAP2K6, SSTR1, EZR, CBFA2T3, IDO1, RRBP1, CCT6B, EGFL6, ABHD8, CYBB, ADAM23, LDLRAP1, PXDN, OCIAD2, SETBP1, EZH2, ADIPOQ, CDKN1B, HUS1, INHA, STOML2, KRT17, MAGEA1, NCOA4, CCKBR, SALL4, HDGF, PLCG1, KDM5C, ZG16B, AKR1C4, ESR1, ID3, FBXL5, FAT1, GADD45A, KRT20, GDNF, E2F3, TFPI2, NDE1, CD4, SEPTIN2, AKR1C3, ANXA2, LATS1, XRN2, PTPRK, PRSS1, MRPS22, TBL1XR1, ROCK1, CLPTM1L, KISS1, KLK15, CD44, TRIM2, FMR1, LMX1A, CREB3L1, RHBDF2, NF2, NPY4R, ANO1, CDK4, CDC25A, KLF5, SMARCD1, XBP1, TPX2, CENPA, MN1, IL33, MYC, EYA3, POLDIP2, IGFBP4, SET, FES, TET1, RGS9, XRCC6, MCL1, HSPA4, DMRT1, PARP2, RSPO1, ENO2, RB1, NUP107, CD247, FLT1, DDB2, TGFB1, SEPTIN6, SLC22A23, FGF4, SRRM2, ALPP, PLXNA1, SLC9A1, BRCC3, PIP5K1A, TP53BP2, PALLD, FGF2, SURF6, ATG2B, MTG1, DAPK1, PIK3R3, FNTA, CASP1, PRIMA1, HERC2, GALNT3, TNFAIP8, ACVR1B, PTBP1, HOXA9, NFKB2, AHSA1, MC5R, CCR9, GC, TLR4, SLC46A1, BCL2L1, SERPINB6, VIM, SDHAF2, HSD3B2, HLA-B, NCOR1, H2AX, LPL, ERBB3, PLEKHA7, LZTR1, JAK1, STAT5B, BDKRB1, SEMG1, BDNF, TSC2, PSAP, CTHRC1, USP2, CCT3, SERPINB2, PRDX1, CTSD, SRPK2, NES, MMP14, GALR1, MTDH, SLC7A11, TFF1, GORASP1, MUC6, PLA2G1B, MSX1, LAG3, CUL1, POMC, PRMT5, MSLN, APEX1, HTR2C, MNAT1, MME, NCAM1, VTCN1, GNA12, KIF1B, LRP1, MLH1, IL11, PLXDC2, ING3, UNG, AHCYL1, HACD1, PSMB4, HDAC7, WRN, SEMA4D, PARP1, CASR, ALDH1A1, CHRNA3, PAX5, MAGEA4, ROBO1, ZFP36L1, RUNX1, ST3GAL1, UTRN, TUBB1, NOS2, BRIP1, EIF4EBP1, MC1R, KIF14, XRCC5, MXD1, CCND3, IL1B, CALB2, NUMA1, FGFR1, PRIM1, BABAM1, GREB1, NPFFR2, SERPINF2, BNC1, FANCG, ITK, TAL2, RALGDS, GSTM1, KL, ANXA3, BMI1, ATP2B3, HLA-A, NTHL1, LMO1, PPP1R11, PTPN6, GSTM3, NFATC1, NFATC2, WT1, DKK4, EPAS1, MDM2, MC4R, ZNF268, ING2, MMS19, GDF9, RPL10, ERBB4, ALOX12, GCNT3, BIRC3, SERPINA3, AFF3, HOXB13, GALNT14, KEL, LRIG3, HMGCR, RPS6KA2, RAD54B, IL1A, IRF1, SYF2, COL18A1, EYA1, KITLG, CCNB1IP1, CEP290, FGFR2, VGLL3, HLA-G, CIB2, DAB2IP, NEU1, DDX6, CDKN2C, MSH4, SOCS1, PRF1, KDM5A, PGF, IFNG, CASP3, FUT8, PTN, TCIM, GPC6, FANCD2, AHR, MARK2, CXCL11, CKB, BCL10, C5, GPR37L1, SLC35H1, ABCB6, SIX1, ADRA1D, CTSB, STAT4, SLC39A4, HARS2, USP17L2, LARP1, AKR1C1, CARM1, TMPRSS3, KLRK1, KLLN, FGF23, RRM1, CARD14, MLLT10, AVPR1B, YAP1, CSF2, RGS5, SGK1, TGFB1I1, LIN28A, HEY1, GSTT1, ERCC5, ZEB1, PES1, NGFR, DKK2, KRT5, SELE, BNC2, RECQL4, TWIST1, KDR, TIMP1, CUBN, GSTK1, RALY, CRY1, SMAD2, ACLY, NTRK3, SPINK1, WNT1, SNCA, CDK12, NACC1, DSC2, PRDX2, CHGA, MAP3K13, ZNF331, SPATA2, STN1, GHR, AMH, CD226, WWOX, ELF3, EFNA1, CLDN7, RNASET2, ZEB2, ZWINT, SOX9, SSTR4, WRAP53, TIMM8A, RIPK1, CLEC3B, SMAD7, KAT2B, TXN, GSTP1, IL1RN, NRP2, BPIFC, EYA2, NOBOX, RUNX3, SLC52A2, DPY30, LAMA3, SOD1, FOLH1, NOTCH3, NRAS, TGFBR2, VAV3, BRS3, NELL2, TOP1MT, ERG, DSG1, TNFRSF10C, ECM1, FANCE, PBOV1, EMSY, OLIG2, CDH3, BCL11B, MMP2, TUBA4A, CSF3, NR2F6, KRT8, SIRT1, NKX2-8, HSF1, ITGA5, CIC, NPBWR1, PIP5K1C, NAT1, RYK, CHUK, NEURL1, IGF1R, NFIX, SETD9, CSNK1D, IGF1, MTA1, DHFR, JAK3, CXCR2, TSG101, NSD2, NCOR2, NTRK1, ESRRA, AMER1, GRIN2A, BRCA2, TKT, MDC1, LGMN, FGF18, ATF1, NRG3, GRPR, XCL2, OPRD1, HSPB1, KDM6B, CYP2E1, CAV1, IL22, HSP90AA1, TNFRSF6B, BCL9L, HGF, H3-3B, ITCH, SPP1, IL36A, AKT2, OGG1, F3, CYLD, FOXC1, ETV6, ATAD2, CXCL9, F2R, CDH11, SYT1, HSD3B1, LMNA, LEP, ABCC3, MMP3, RELA, KMT5A, ALKBH5, SERPINE1, CTCF, MGMT, DPYD, CMA1, SOHLH1, MKNK1, HMGA1, TOP2B, CIB1, BTK, RPS6KB2, TCF7L2, TGM7, CEACAM5, CDX2, NOB1, PSME1, MUC2, TNFAIP3, RMI2, HFM1, SLC19A1, SCN4A, LMNB1, CTBP2, MXI1, TOP1, PRKACA, PROKR2, SND1, ARID1B, NT5E, POF1B, KNL1, HDAC9, ANXA1, NCOA1, SPIDR, EIF5A, DEK, MLX, ITGAV, CD55, SOX4, PAK1, EHMT2, TNMD, RALA, RHOB, ROR2, UIMC1, KAT2A, ING1, GRB7, CCNG2, PECAM1, BRD2, CYCS, LNPEP, TNFSF12-TNFSF13, TNF, TYMP, NEFH, MTUS1, DAXX, PPP2R1B, ZRSR2, RHOC, TRH, KLK10, PARD3, LY75, BCAR1, ARHGEF10L, INSL6, TUBA1C, DNM1L, IDS, WNT2B, SUPT16H, CYP1A1, CXCL13, GPR42, EXO1, PLEKHM1, SOD2, SNAI2, MSH6, AKT1, SMAD6, F2, RNF43, HLF, RBP1, CDKN2D, HSPA2, TGFB2, SULF1, FN1, FGA, BST1, DNER, LHX6, E2F4, DICER1, GNB1, GRB10, SDC1, PNLIP, BNIP3, CDKN1A, LPA, DES, HOXA7, HIRA, STIP1, ADRB2, CAMK2N1, HOXC11, SCN7A, CCL18, CADM1, ECE2, VDR, EPHB4, ACTB, PDCD1LG2, IKBKB, BAG4, HSPA14, SERPIND1, FBXW11, TUBB6, HSPA1A, PSMD3, ELK1, POU5F1B, RNF19A, DDIT3, DDX3X, AXIN1, KPNA2, SLC13A5, TNFRSF1A, PPP2R5B, ZNF385A, ADAR, PENK, ENO1, MICA, INTS2, LCP1, POLR1C, KIFC3, CCDC6, ALDH1A2, NEK10, CTLA4, TMEM14A, NRG1, SSX2, CALCA, AR, HIF1A, ATP7B, JAZF1, UGT2A2, MMP13, RPL17, ADGRG1, MAD1L1, AGT, BAP1, IFNB1, ADRM1, IL10, LIFR, HLA-C, BAX, ALK, UGCG, ACVR2A, MAL, PIP4K2A, HLA-DRB1, BMPR1A, TRRAP, ODC1, SUFU, IDH1, GABPA, ADH4, CSF1R, PSMC3, WNT10A, KDM2A, SPA17, SSTR2, CBFB, EIF3E, INS, CHEK1, DIABLO, LAMC2, SLPI, PDGFA, CNOT3, NBR1, PRKAA1, CYP3A4, MCAT, PIK3CA, TUBA1A, PPA1, PAX3, EPO, FLOT1, EGFR, RBBP4, CYP24A1, OGFR, FGF7, RRM2, CBLB, IL3, IGFBP1, PNO1, ANKRD30A, MUS81, ERCC4, BRD3, TOP3A, BCL2, TIMP2, CCL22, IL4R, HMMR, KNG1, URI1, SST, NCOA2, GPX6, NOTCH4, SPOP, IL24, KIF7, EIF2B2, SYTL2, CLSPN, SYNE1, MAP1LC3B, LOX, MAX, KAT6A, PIK3CD, DIRAS3, TMEM127, RPS6KB1, RIF1, CXCR4, RSAD2, CXCL12, RSPO3, PDCD1, NQO2, ESR2, HDAC4, RECK, SERPINA1, FBXO6, RBFOX1, DLC1, ITGB2, PLAU, TEK, DSG2, PPP1R12C, POLR3H, DAPK2, PEBP1, HDAC6, PIK3CG, EDNRA, SLC13A2, MMP12, SPDYA, LCK, CD36, ICOSLG, KIF2A, KRT13, HNRNPA2B1, PTPA, TFAP2A, KIF15, RBM3, DENR, TP63, TP53, XAF1, SPARCL1, NDRG1, CFLAR, TAL1, FSCN1, GHRL, TRAF6, DOK1, TUBA1B, TFRC, STAR, GNRH1, CCR7, CLDN3, PROM1, TFEB, USF3, SOX2, ALOX5, PATZ1, NRG2, DMD, C3, IGF2R, SLCO6A1, PPP6C, CD47, NFKBIA, NLRP3, AGO4, HTRA1, ABCA12, ATG3, NPM1, NSF, SLC31A1, SMARCB1, CLIC4, MLF1, XRCC3, PTPN11, KRT19, TNFRSF10A, GINS2, PTPRB, ACKR1, C14orf39, KLK13, SPAM1, TLX1, TNFRSF13B, DCTN1, BSG, TRIM27, MLST8, ATR, GRB2, RGS4, MAP3K6, PSMD1, FGF6, PTP4A1, KCNIP3, SIK2, DUSP6, FGF5, ARAF, CUX1, JTB, VAT1, WNT3, CLEC14A, IL15, HSPA1B, ADH1A, ZNF521, LOC100288966, HYOU1, PPP1R2C, CD40LG, FBXW12, BCL2L11, TG, THY1, TACC3, IFNA2, EHBP1, ASNS, TCF4, CLU, SPHK1, BCAN, RPS27A, FBN1, IGFBP3, ITGA3, CHP2, EIF6, PRKAG3, FOXO3, DMBT1, MLH3, TAS2R38, PRL, ACKR3, CALCRL, POLA2, CD28, LASP1, FGF13, LEF1, FPR2, FCGR2B, GAB1, BCL6, HCRTR1, PTPRT, CGA, C5AR2, FGF17, SP1, ADRA2B, LHCGR, MAD2L2, HTR1F, HSF2BP, PTPRJ, CD24, EIF2B5, TTR, NEDD9, CREB1, GATAD2A, IL2RA, HPGD, MAPK9, PDYN, CD68, BCORL1, CLDN10, DNMT3B, SLC45A3, E2F2, GAPDH, FANCM, IL2, ABRAXAS1, FGFR3, HSD17B1, SEMA4A, POLE, TERT, TACR1, DSC3, NOS3, POLE3, POU2AF1, DPH1, BABAM2, SF3B1, PSG2, MT-CO1, TYMS, CASP10, PUM1, CARS1, FBXW7, CARTPT, SGO2, UNC93B1, ARHGEF5, HMGA2, RCAN1, GALNT6, BRAF, CTNNA1, SMIM38, PRSS3, TNFSF11, HTR6, YBX1, IL13, MBD2, BMP4, BCL3, LGR5, WNT5A, PSMA4, FOXP3, NOD2, AKAP9, SLC2A1, EREG, BAG3, ESRP1, NOTCH1, RANBP2, TUBB2A, GPR37, MYD88, NR0B1, FLNA, PYY, KSR1, BRD7, TNFRSF1B, TCF7L1, SPIN1, FGF9, PLG, TACR2, TBC1D9, CTAG1A, BCL9, SHMT1, FASN, SCGB2A1, FST, PCSK7, MAP2K2, MST1R, KIF20A, ST14, CSPG4, IL21, RAB22A, IL37, ACVR1C, ELK4, F11R, PIK3AP1, GMFG, STAT6, NQO1, GOLPH3, TGFB3, CHD5, HS3ST2, MUC20, ELANE, ERCC1, CD33, HLA-DQA1, AGTR1, SORBS1, MAPK14, CNTRL, FGF10, MAMLD1, MECOM, NECTIN2, TUBA3C, KMT2D, BDKRB2, COL2A1, HYAL1, ATP7A, SLC29A1, KLK8, CTCFL, PDGFRA, PTK2B, AGR3, DSG3, MAPK3, ITGA6, BACH1, ELAC2, PTPN12, GALNT1, ANGPT2, IL18, GDF15, VEGFD, PTCH1, FOXA1, APC2, MOV10, TPR, NRP1, CAMTA1, ABCC1, CCND1, POLA1, GPX1, CD86, CASP7, STON2, GRN, MYLK, NR5A1, ADAM12, NME1, CTSK, TUBA3E, ARF4, KDM4B, IFNA1, DCC, MRE11, ELL, CCNI, PIM1, MAPKAPK5, NR4A3, GPC5, FSHR, TMPRSS2, DMRT3, DIAPH2, CTAG1B, H2AC18, CTTN, UBE2I, PHF6, INSR, RARA, ALOX15, BRMS1, SCN2A, SYK, HOXC6, RECQL, CASP2, FBXW2, PML, ZIC2, TRIM28, LYVE1, KDM6A, ABO, GNG13, LPAR1, GNGT1, IGF2BP3, NFIC, NR3C1, AGR2, NFKBIB, PLA2G2A, SH3GL1, AREL1, SRC, PPARG, BUB1B, KEAP1, IFNL3, KLK7, ABCD1, AXIN2, PRNP, NSD1, CHI3L1, PXN, ASXL1, CTSL, MAGED2, PDGFD, SDHB, NR1I2, ERAL1, PAX8, MAK16, ETS1, CYP2A6, C4BPA, EPHX1, SIRT3, VEGFA, PRSS2, ITGB1, SAFB, ELF4, CLOCK, SOX7, PARP3, PCM1, CARD11, WNT7A, PKM, SFPQ, ARHGAP27, ARID2, TNFRSF10B, PAK2, NFKB1, MDM4, FEN1, LSR, MT-CO2, SDHA, PALB2, BECN1, EP300, CASP6, CSPG5, SEPTIN9, BRCA1, MT-CYB, CYP1A2, TNRC6C, PLK4, QKI, AFF4, CYP3A5, IRS4, HRAS, ERCC3, WNT10B, ATM, KLK4, PVR, CEBPB, CTSC, FZD4, PRLR, PDPK1, ECT2, GNAS, FAS, TNFSF10, C4BPB, SMN2, HSPA5, BTN3A2, CCBE1, LEPR, PTOV1, HOXA11, MCM9, FGF3, MUC13, PDPN, PLK1, HTR1A, ASS1, ETNK1, STS, CDK2, OPCML, CYP17A1, SPDEF, PAX1, FGF22, ECE1, RASGRP1, MMP1, SHBG, PDGFRL, RUNX2, PCNA, RHOH, PLAUR, PPP2R5D, MYOD1, DDR2, RSF1, UPK3A, BTLA, ELAVL2, KIF13A, PRKCQ, CSTB, NOTCH2, PMM2, FGF20, IL17D, PPP2R1A, ABCC2, RAD51D, BRD4, AVPR2, F5, RASSF1, CCNA1, RUNX1T1, TRIM59, CRK, LPAR3, MSMB, ADAMTS1, COL1A1, SLC39A11, LRP6, TOMM34, ARFGEF2, SMAD4, CABIN1, MITF, TRIM33, ING4, PEX6, SMARCA2, POTED, CHD4, LDLR, PDCD4, FOS, NKX2-1, SRD5A2, B4GALNT1, DACT1, SAMHD1, SHC1, SRD5A1, MUC4, RHOA, KCNJ5, PHB1, NLRC4, LIG4, PAK4, CKS2, BMP2, CCNG1, PTTG1, PLK2, SDC2, CA9, CDK6, AKAP3, MAF, EPS15, PPBP, CIT, AIP, MYEOV, ANGPT1, KIT, TRIB3, LGALS1, POLD2, HERPUD1, PDLIM5, MELK, SPEN, CD79A, TIMP3, CYP11A1, RRAS, PER1, SEC23B, MKI67, POR, JPT1, PTK2, ACSL3, CACNA1D, BMP15, NGF, SRGAP1, CCN3, USP6, STUB1, FAP, ABCC4, NANOG, CCL21, NLRP2, IL6ST, FBXW10, TNFRSF14, CEBPD, TNC, NTRK2, CDKN2A, PBRM1, DNA2, IDH2, USHBP1, CXCR6, MAPK7, CFTR, LRP12, CAT, HOXD8, RPSA, KIFC1, CCNH, HABP2, PTCH2, NMS, MAGEA3, POLH, PRKCE, GALK1, GNRHR, MRC1, RBX1, CLDN4, HSPD1, NMBR, BIRC6, JAK2, REST, EIF4E, MACROD1, PKHD1, ABL2, SFRP4, HDAC2, BCR, RNH1, WAS, SERPINC1, ABI1, CBX4, GJA1, BMP6, MFAP5, RPL22, MSH2, FUT1, EGF, ALCAM, SFN, SRSF2, SLC9A9, ROR1, ERBB2, IGFBP5, PDCD6, S100A4, GLI3, GH1, MSH3, BTG3, GSK3B, PTEN, TUBB2B, MAP3K1, TUBB4B, HSPB2, THBD, RGS7, ACE, MC3R, BAG1, SRA1, SCO2, CEACAM6, P2RX7, SPZ1, RING1, MTERF1, TOP2A, MSR1, TMEFF2, SFRP1, SIK3, ETV1, LILRB1, ABCG2, RAD54L, CYP27B1, SDCCAG8, PPARGC1A, LIMA1, MMP9, MMP11, ETV5, MLXIP, LGALS7B, SUZ12, HOXA4, CTAG2, PRKAR2B, MAP2K1, PPP2R5C, MAPK10, EPCAM, TPT1, EPHA7, ST7L, KRT7, KDM4C, NT5C2, AKAP6, PMS2, ABCA2, FH, CTNNA2, WWC1, KLF4, CD82, AMHR2, STAT1, MYLIP, GALT, TOX3, DDR1, PRR13, TRIP13, TRIB2, FLT3, CSMD3, HIC1, F9, RET, PMS1, XPC, LDHA, DCK, PHLPP1, BIRC5, TCF3, BTG1, SCN11A, IKZF1, HOXA10, MRTFA, TPD52, COMT, PSIP1, CYP1B1, PTGS2, APAF1, PLAT, EP400, FKBP9, FLT4, UHRF1, SCN8A, TIPARP, TRIM44, PTPN1, ITGAM, PTH, NMUR2, ACTN4, CRMP1, STIM1, DKK3, BCL11A, NMU, CCNA2, DNMT1, MAP2K7, MAML3, CCR3, WNT4, SNAI1, ARNT, PTGER4, ROS1, RARB, FOSB, COL15A1, TK1, ACTR1A, CREB5, SCN10A, PSMB5, WNK1, EXT1, TBC1D16, ACRBP, BID, CCR1, BIRC2, PREPL, VCAM1, GPC3, BRDT, LGALS7, BMAL1, PPP3CC, SOX11, SDHD, FOXA2, GAST, GPR68, FOLR2, CBX8, PSMC3IP, ITGB4, PLAGL1, RABEP2, CCNE2, PBX1, PREX2, PIP, TUBA4B, SNCG, USP10, FASLG, ARL11, AMBP, HSPA8, MMP7, SCN3A, LPAR2, PRPF31, HELLS, NR1H2, YWHAB, BOK, FURIN, TP53BP1, MCM2
